Paper: PMC10543705
Gene lists read by software from the paper's tables and supplementary files (Rummagene). Names were converted to human gene symbols, whatever the organism studied; row order is not kept.

Column: biol-2022-0707-st2.xlsx-Sheet1-Gene_signature_of_TCL1A_B_cells
Caption: Supplementary Table 2
Genes (163): HLA-DRB1, NCF1, EAF2, COL9A3, CORO1A, CD19, HMGB2, RALGPS2, H2AZ2, MYBL2, FAM76B, FCRLA, SWAP70, LAPTM5, HLA-DMB, H2AC16, CD40, CD79B, SEC14L1, RCSD1, CPNE5, RGS13, SNX2, ARPC3, BANK1, TUBB, UBE2C, ODC1, PEG10, AICDA, STMN1, DUT, HMGB1, TUBA1B, DEF8, IL4R, TCF4, BLK, MKI67, POU2AF1, SPIB, PRPSAP2, RFTN1, BASP1, HMGA1, POLD4, GCSAM, UCP2, MS4A1, PLEKHG1, RAPGEF5, HMGN1, RUBCNL, EHMT1, LAT2, SRSF9, HMCES, H2AC14, BLNK, LIMD2, RHOH, IRF8, UBE2J1, IRAG2, POU2F2, ACY3, PAX5, GPR18, TKT, DNMT1, SPI1, ACTG1, TPD52, BCL7A, TK1, SNX3, HLA-DRA, NIBAN3, GGA2, H2AZ1, HERPUD1, SYPL1, BCL2A1, LTB, TPM4, CLIC4, ACTB, PRDX6, PTTG1, STX7, CDK1, SLC25A5, BCL11A, BACH2, CD79A, ELL3, SYNGR2, CDKN3, ATP5MG, PLCG2, MEF2B, SUGCT, HLA-DMA, ISG20, NUSAP1, HMGN2, TCL1A, SMIM14, ST6GAL1, MYO1E, MCM7, CD83, TNFRSF13C, GRHPR, IGLL5, H2AC13, MYBL1, MCM5, CD74, ACTR3, SMARCB1, CD37, H4C3, CENPM, RBBP7, NEIL1, NCOA3, GDI2, LYN, BIK, SYK, DAAM1, TYMS, PCLAF, SEL1L3, TCEA1, HLA-DQA1, BCL2L11, RAB30, VPREB3, RBBP4, LPP, MARCKSL1, H1-4, BCAS4, CD22, TMEM123, GAPDH, SLC2A5, AFF3, RAP1B, CDCA7, CXCR5, CD72, DDX39A, LY9, SLBP, ANP32B, ANKRD13A, HHEX, STAP1, MEF2C, CYB561A3
